Source: Rummagene, which extracts columns of genes from supplementary tables. Genes are given as human symbols even where the study used another organism, and not in the table's order.

Genes (13): CFTR CYP2C19 CYP2C9 CYP2D6 CYP3A5 DPYD G6PD HLA-B IFNL3 SLCO1B1 TPMT UGT1A1 VKORC1
Column: v1.xml-Table_1-Gene

Paper: PMC5684873
